Paper: PMC10067592
Source: Rummagene, which extracts columns of genes from supplementary tables. Genes are given as human symbols even where the study used another organism, and not in the table's order.

Column: fnins-17-1125428.nxml--Unnamed_0
Caption: All data support cytokines and chemokines as essential mediators in neuroinflammation and autism-like behaviors (**Table 1**)  Variations of cytokine and chemokines in ASDCytokineIL-6IL-17IL-1βChemokinesCCL3CCL4CCL5CCL11
Genes (6): CCL3, IL6, CCL4, CCL5, IL17A, CCL11
